Paper: PMC6052112
Source: Rummagene, which extracts columns of genes from supplementary tables. Genes are given as human symbols even where the study used another organism, and not in the table's order.

Column: 41598_2018_Article_29263.nxml--Gene
Caption: likely pathogenic variants were identified in 6 of our 14 HCM patients (diagnostic yield 4**3**)  List of variants identified in the HCM and DCM patients. MAF: Minor Allele Frequency in ExAC23 MYBPC3MYH7TPM1TNNT2TTN
Genes (5): MYH7, TNNT2, TPM1, TTN, MYBPC3
